Paper: PMC6467258
Source: Rummagene, which extracts columns of genes from supplementary tables. Genes are given as human symbols even where the study used another organism, and not in the table's order.

Column: NIHMS1521094-supplement-2.xlsx-18_AssocVariantDesc-Unnamed_4; NIHMS1521094-supplement-2.xlsx-26_HaploregAnnot-Unnamed_27
Caption: to 133,805 individuals of European (EUR), African (AFR), Asian (ASN) and Hispanic (HISP) ancestries (**Supplementary Tables 1–3**)
Genes (18): MAGI2 ETV5 TMEM175 CCT6B MARCHF1 IDUA GLRA1 B3GNT4 CNTNAP2 PTPRZ1 EYA3 DGCR8 EXOC6B REEP1 EYA1 CREB3L2 BMP6 G3BP1

Column: NIHMS1521094-supplement-2.xlsx-25_GTExAnnot-Unnamed_4
Caption: to 133,805 individuals of European (EUR), African (AFR), Asian (ASN) and Hispanic (HISP) ancestries (**Supplementary Tables 1–3**)
Genes (5): EYA1 PTPRZ1 EYA3 TMEM175 IDUA

Column: NIHMS1521094-supplement-2.xlsx-26_HaploregAnnot-Unnamed_23
Caption: to 133,805 individuals of European (EUR), African (AFR), Asian (ASN) and Hispanic (HISP) ancestries (**Supplementary Tables 1–3**)
Genes (24): MAGI2 DGCR8 EXOC6B EYA1 CREB3L2 CCT6B B3GNT4 TP53I11 MARCHF1 TMEM175 GLRA1 PTPRZ1 ZNF676 CNTNAP2 TH PRKAG2 G3BP1 IDUA EYA3 ETV5 UNC5B STOML3 REEP1 BMP6

Column: NIHMS1521094-supplement-2.xlsx-27_FraminghameQTL-Unnamed_16
Caption: to 133,805 individuals of European (EUR), African (AFR), Asian (ASN) and Hispanic (HISP) ancestries (**Supplementary Tables 1–3**)
Genes (19): ULK1 HNMT DSPP THEMIS2 GNPDA1 ERVFRD-1 MUC13 SLFN5 TAS1R1 SELENBP1 POLR1A FIG4 CCT6B SYBU C14orf93 LRAT ETV5 KRTAP19-5 IL11

Column: NIHMS1521094-supplement-2.xlsx-28_DepictGenePrioHDL-Unnamed_5
Caption: to 133,805 individuals of European (EUR), African (AFR), Asian (ASN) and Hispanic (HISP) ancestries (**Supplementary Tables 1–3**)
Genes (316): SLC39A13 MPHOSPH9 TTC39B PSME3IP1 KMT5A ZFAND2A ACP2 CCDC92 CCNDBP1 RBM5 TBL2 MT1H PTPMT1 OR5J2 RELB NUTF2 MVK TRIM51 APOA4 SCARB1 PSMC3 PGS1 PLG MST1R GPER1 CARMIL2 MT1F UBR1 DYM PTPRZ1 TRADD MYO5B PACSIN3 FADS1 NLRC5 MTCH2 GPN2 DR1 ST3GAL4 LILRB2 KPNB1 TCAP DDX28 HARBI1 MAPDA CFAP53 MTRFR PDE3A DGAT2 APOC3 ZDHHC18 C18orf32 APOA5 XKR8 MIEN1 E2F4 TRNP1 ATG13 C1QTNF4 PDIA3 SNX10 CD36 MT1E WDR76 ZNF615 ZNF408 EXOC3L1 CDK12 NUP93 SNX13 RBPJ MYBPC3 AFF1 TGM5 DUS2 DGKG PDHB MBD1 MT1X CBFB CSTPP1 KDF1 DEPDC1 PRMT7 LCAT LRP4 LSM12 MYO1H COX19 MTMR3 TTBK2 MAFF RBM6 HERPUD1 GRB7 LIPC ELMO3 KLHL8 NFATC3 KCTD10 ZNF614 F2 PSMB10 COBLL1 TMEM62 GLUL DCPS SIDT2 TMEM175 PITPNM2 FBXL20 TGM7 MYRF CXXC1 VEGFA MT1M GPR146 TSNAXIP1 CITED2 DNAH10 CX3CL1 PPP1R1B CCL17 ZNF664 CELF1 HDAC5 NRBF2 SBNO1 HNF4A ZNF350 BCL3 CTRL JMJD1C PIGV APOB MMAB NUDT21 SMPD3 SFN MACF1 APOA1 TNKS PARD6A ERBB2 SLC7A6 PLA2G6 SPG11 SLC22A1 HNF1A BCL7B GNAO1 TECTB CFAP97D1 TMEM208 B3GNT9 GOLM2 SLC7A6OS UBE3B HSF4 BACE1 SOST SKA1 ABHD6 MED1 SEC14L4 RANBP10 DPEP3 HCAR1 IGF2R TP53BP1 COQ9 PCSK7 C12orf43 CES4A DDB2 PSKH1 PTPRJ BMP8A PLTP ZNF335 TAGLN SPI1 NDUFS3 FRMD5 CCDC18 EFCAB13 SIK3 ARFGAP2 G6PC3 EPB42 TMEM101 MAP1A C16orf86 OASL NR1H3 MATCAP1 ABCA1 GFOD2 DPEP2 SDF2L1 ZSCAN29 EDC4 NUP160 MPP3 CSGALNACT1 AMBRA1 BBS2 DOCK6 PPIP5K1 INTS10 BCAM ZNF613 UBE2L3 MFAP1 CD40 UVRAG GALNT2 GPAM RAB11B CYP2W1 LIPG EYA3 ACAA2 TMED5 REEP3 AMFR OR5I1 NAGS PLA2G15 ZPR1 ENKD1 ETV5 KCTD6 OGFOD1 FNBP4 TOMM40 CCL22 APOE TBKBP1 CTDSPL2 MLXIPL NEUROD2 APOC1 KANK2 CIAPIN1 CYP26A1 DOK4 CLPTM1 CELSR2 SLC12A4 YDJC ARHGAP1 KCTD19 PYY MON1A BUD13 CENPT SLC12A3 NPEPPS SLC9A5 MADD CMIP CPS1 LCMT2 MTF2 FZD9 PXK ANGPTL4 ABCB9 FEN1 NOL3 FADS2 LPA EIF3J NECTIN2 BAZ1B NCOA5 TRPS1 OR5L2 MPP2 PAFAH1B2 KBTBD4 ESRP2 ACD RAPSN RNF214 PLEKHG4 PHAF1 AGBL2 THAP11 FPR3 CCDC116 TRIB1 RSPO3 PGAP3 CETP ANGPTL8 CPNE2 CKAP5 MT1G POLR2C STRC NR0B2 PNMT CATSPER2 ABCA8 CD300LG TUBGCP4 LPL PCIF1 RSPRY1 PPY ARID1A FHOD1 DUSP3 CHLSN

Column: NIHMS1521094-supplement-2.xlsx-28_DepictGenePrioHDL-Unnamed_6
Caption: to 133,805 individuals of European (EUR), African (AFR), Asian (ASN) and Hispanic (HISP) ancestries (**Supplementary Tables 1–3**)
Genes (320): MED1 NOL3 KCTD6 PARD6A MPHOSPH9 PCIF1 PLG OGFOD1 PSME3IP1 GALNT2 ESRP2 ANGPTL8 CD300LG SLC39A13 PLTP FEN1 DPEP3 CPS1 LIPC SLC12A3 RBM6 PPP1R1B ENKD1 EIF3J SOST CCL22 RANBP10 MT1M NCOA5 CCNDBP1 SMPD3 FRMD5 PPIP5K1 APOB APOA4 SBNO1 KLHL8 MVK OR5L2 DOCK6 TRPS1 TGM7 AMBRA1 PACSIN3 TTBK2 DDB2 KCTD10 SIK3 BBS2 BAZ1B GPR146 TOMM40 PAFAH1B2 PRMT7 KPNB1 PYY DUSP3 LILRA3 CLPTM1 UVRAG CCDC116 GLUL ZNF664 COX19 INTS10 PSKH1 ELMO3 RSPRY1 MTRFR ACD JMJD1C MT1F C16orf86 ABCB9 LSM12 CYP2W1 F2 MT1X SNX13 GFOD2 HCAR1 MT1G GNAO1 CATSPER2 MAP1A KBTBD4 TNKS MPP3 TSNAXIP1 APOC3 C1QTNF4 VEGFA PTPMT1 NEUROD2 MLXIPL APOA1 UBE2L3 APOC4 AGBL2 COQ9 OASL GPN2 CES4A APOE C18orf32 PGAP3 MAFF FADS1 SPI1 PLEKHG4 CTDSPL2 PTPRJ TMEM62 ST3GAL4 FNBP4 NAGS C12orf43 ERBB2 DCPS THAP11 DGKG PGS1 TMEM208 KMT5A REEP3 CX3CL1 OR5J2 AMFR FZD9 CXXC1 CKAP5 CCDC92 TTC39B WDR76 MFAP1 NPEPPS LCAT DEPDC1 PSMB10 TGM5 AFF1 SLC12A4 MYRF NUP93 EYA3 ZSCAN29 CHLSN MBD1 MT1E LIPG KDF1 HNF4A SLC7A6OS SCARB1 DNAH10 CSGALNACT1 SFN MIEN1 IGF2R CMIP MPP2 HARBI1 MTMR3 FBXL20 MMAB CARMIL2 FHOD1 HDAC5 DUS2 CCL17 BUD13 MYBPC3 DDX28 FADS2 HSF4 MADD LCMT2 TMEM175 PLA2G6 GRB7 NFATC3 BACE1 CD40 TCAP CTRL NUP160 PTPRZ1 EFCAB13 RBPJ ZNF408 PPY PSMC3 TRNP1 GPER1 FPR3 ANGPTL4 RAB11B B3GNT9 TECTB TBKBP1 NR1H3 SPG11 ZNF614 ZNF615 MTF2 TBL2 BCL7B NRBF2 DGAT2 PITPNM2 KLF14 RAPSN G6PC3 MON1A PLA2G15 PDE3A CELF1 NUDT21 BCL3 CITED2 XKR8 ZNF350 RELB SIDT2 TRIM51 KANK2 HNF1A APOC1 PNMT MYO1H STRC ABHD6 TUBGCP4 POLR2C SLC9A5 TRADD CCDC18 ABCA1 RNF214 DPEP2 ZNF335 YDJC OR5I1 ARFGAP2 CDK12 NDUFS3 MAPDA KCTD19 CPNE2 LPA ABCA8 PDHB TAGLN PDIA3 BMP8A ARID1A GPAM CSTPP1 E2F4 DOK4 TMEM101 LRP4 RBM5 ARHGAP1 CFAP53 PHAF1 GPIHBP1 SNX10 ACAA2 ATG13 EXOC3L1 CBFB NR0B2 CYP26A1 EPB42 NECTIN2 CELSR2 CD36 PCSK7 EDC4 CETP CENPT LILRB2 LPL ZDHHC18 COBLL1 MYO5B RSPO3 TP53BP1 TRIB1 CFAP97D1 MST1R HERPUD1 NLRC5 SLC22A1 GOLM2 ZPR1 ZNF613 UBE3B MTCH2 UBR1 MATCAP1 PIGV CIAPIN1 PXK ZFAND2A SEC14L4 ACP2 DYM APOA5 MACF1 ETV5 NUTF2 SKA1 MT1H SDF2L1 SLC7A6 TMED5 BCAM DR1

Column: NIHMS1521094-supplement-2.xlsx-29_DepictGenePrioLDL-Unnamed_5
Caption: to 133,805 individuals of European (EUR), African (AFR), Asian (ASN) and Hispanic (HISP) ancestries (**Supplementary Tables 1–3**)
Genes (152): KIAA2012 APOA4 SMARCA4 ATXN7L2 DARS1 NOP58 IGF2R FUT2 CYP26A1 PLEC FADS2 DOCK7 MYRF ATXN1L CEP250 GPR61 PSMA5 PLCG1 SLC22A1 DNAH11 ABCA6 USP1 USP24 LPL LPAR2 ABCA1 DHX38 ZNF513 R3HDM1 KRTCAP3 CARM1 CYB561D1 KPNB1 MAMSTR NPEPPS LDLR TOP1 PSRC1 ABCG5 GRINA MAP3K19 PPM1G GSTM5 ANGPTL3 YIPF2 SLC44A2 NYNRIN SLC22A3 BCAM HNF4A ZNF821 AMPD2 POLK NCAN C12orf43 LIPG HAVCR1 TBKBP1 TIMM29 OBP2B BUD13 MAU2 OTX1 APOB POC5 GPAM SORT1 ABO TRIM54 SUGP1 MAP3K4 GATAD2A ANGPTL8 UBXN4 RP1 PGS1 KANK2 NFE2L3 CERT1 SYPL2 CBLC RELB FUT1 APOC1 FEN1 EHBP1 TOMM40 DHODH FGF21 RAB3GAP1 PCSK9 PMFBP1 DOCK6 MYLIP PARP10 TM6SF2 PBX4 LCT BMPR2 HP TSSK6 APOA5 FADS1 ERGIC3 SLC22A2 NUP93 CLPTM1 IZUMO1 ZHX3 ATP13A1 OASL HAPLN4 FNDC4 EFCAB13 LIPC TRIB1 LPA RASIP1 GMIP TXNL4B MCM6 SARS1 CELSR2 APOE IFT172 NRBP1 GCKR SPATC1 HNF1A ZRANB3 PVR GNAT2 ZPR1 PLG LPIN3 ABCG8 GNAI3 SNX17 NECTIN2 HMGCR CETP AMIGO1 APOC3 IST1 SUMO1 MAFB GDF5 GSTM4 ABCA5 ST3GAL4 TIMD4 CILP2

Column: NIHMS1521094-supplement-2.xlsx-29_DepictGenePrioLDL-Unnamed_6
Caption: to 133,805 individuals of European (EUR), African (AFR), Asian (ASN) and Hispanic (HISP) ancestries (**Supplementary Tables 1–3**)
Genes (151): NRBP1 TRIB1 PBX4 ABCA6 APOB IGF2R PGS1 BCAM RELB IZUMO1 NFE2L3 GNAT2 DHX38 SORT1 APOA4 ABCA1 SPATC1 LPL DHODH RASIP1 FNDC4 TBKBP1 IST1 MAU2 OBP2B TSSK6 CERT1 TOMM40 PARP10 ABO HNF4A IFT172 TRIM54 FGF21 ABCA5 NCAN SLC22A2 TXNL4B SLC22A1 HMGCR ZPR1 LPA TIMD4 USP1 MAP3K19 SUGP1 ANGPTL3 RAB3GAP1 ANGPTL8 ZNF513 PSRC1 CYP26A1 MYRF DARS1 PMFBP1 TOP1 OASL SMARCA4 APOE TM6SF2 SLC22A3 ATXN7L2 ST3GAL4 GPAM NYNRIN PLCG1 AMIGO1 LPIN3 POC5 NECTIN2 EFCAB13 FADS2 EHBP1 MYLIP NOP58 LDLR USP24 GMIP PCSK9 ZHX3 GRINA CYB561D1 ZNF821 C12orf43 SYPL2 HAVCR1 ZRANB3 HNF1A OTX1 LCT BUD13 PVR FUT1 UBXN4 DOCK6 FEN1 CETP CEP250 GATAD2A KPNB1 RP1 TIMM29 HAPLN4 CBLC FUT2 APOC3 CILP2 NUP93 GCKR MCM6 ATP13A1 YIPF2 NPEPPS MAMSTR LIPG AMPD2 ERGIC3 R3HDM1 LIPC SLC44A2 POLK HP CLPTM1 APOC1 CELSR2 PLEC DOCK7 MAP3K4 GSTM4 BMPR2 GSTM5 PPM1G DNAH11 FADS1 KRTCAP3 ABCG8 ABCG5 SNX17 GPR61 MAFB ATXN1L PLG PSMA5 APOA5 GNAI3 SUMO1 APOC4 LPAR2 CARM1 KANK2 GDF5

Column: NIHMS1521094-supplement-2.xlsx-30_DepictGenePrioTG-Unnamed_5
Caption: to 133,805 individuals of European (EUR), African (AFR), Asian (ASN) and Hispanic (HISP) ancestries (**Supplementary Tables 1–3**)
Genes (231): SUMO1 PACSIN3 MAPK10 SPATA31H1 DDB2 STRC MPP2 DPYSL5 NSMAF PLA2G6 COBLL1 RIC8B ANGPTL3 PAFAH1B2 FADS2 EIF3J ANGPTL4 MPV17 CAD CTSB BNC2 CTDSPL2 NEIL2 LRP4 CSTPP1 PTCD3 OST4 TAGLN FNDC4 MAFF VEGFA TP53BP1 PCIF1 RASIP1 EPB41L3 SLC30A3 NRBP1 DNAH10 BLK DNAJC5G ACP2 SIDT2 PTPRJ NAT2 HDAC5 TIMD4 MTCH2 SLC5A6 TBL2 RBKS CSGALNACT1 USP1 SUPT7L GALNT2 CKAP5 APOA1 SDCBP HAPLN4 MLXIPL NR0B2 NAGS ZNF513 CATSPER2 PGS1 ABO APOA4 JMJD1C NDUFS3 GMIP KHK CHMP3 GATA4 FGF21 MRPL35 MAP1A ATG4C GTF3C2 ZDHHC18 IZUMO1 UBXN2B NOP58 SIK3 ATP13A1 POLR1A GCKR EIF2B4 NUP160 TMEM214 FDFT1 TMEM175 GPN1 RFX4 BAZ1B NCAN APOC1 PMFBP1 PCSK7 LPL SLC22A1 CELF1 FADS1 F2 ANGPTL8 PBX4 DUSP3 AFF1 FUT1 GATAD2A CILP2 MPP3 CBLC MAU2 CYP26A1 ARHGAP1 LPA MTMR9 MTF2 PTPMT1 DHX38 CGREF1 TUBGCP4 CCDC121 APOB HP SUGP1 CCDC92 RSPO3 MYBPC3 SPG11 ATG13 PPM1G CLPTM1 HAVCR1 MADD MYRF PLTP IMMT ZNF335 NRBF2 HARBI1 ZNF512 PTPN13 ZPR1 G6PC3 TXNL4B APOA5 KIAA2012 ARFGAP2 CYP7A1 TECTB C1QTNF4 ABCA1 CFAP97D1 HGFAC DOCK7 NR1H3 CCDC18 SDC1 TM6SF2 PPIP5K1 SLC22A3 NFE2L3 TMEM101 DHODH REEP1 BUD13 PREB FRMD5 SFN DR1 BCL3 FNBP4 APOE GPAM GPN2 LIPC IFT172 TRIB1 PPY PDIA3 EMILIN1 PYY CETP MAPRE3 KBTBD4 TRNP1 UCN APOC3 AGBL5 ZNF408 TOMM40 SOST LSM12 FAM167A KANK2 TSSK6 GOLM2 NECTIN2 CD300LG BABAM2 CMIP REEP3 AMBRA1 WDR76 ZNF664 FUT2 LPAR2 ABHD1 TRIM54 FZD9 BCL7B ATRAID BMPR2 KRTCAP3 FEN1 TMED5 DOCK6 MRPL33 CITED2 PIGV AGBL2 INTS10 SNX17 IGF2R KDF1 MFAP1 MAMSTR ARID1A PRR30 KDM3A BCAM

Column: NIHMS1521094-supplement-2.xlsx-30_DepictGenePrioTG-Unnamed_6
Caption: to 133,805 individuals of European (EUR), African (AFR), Asian (ASN) and Hispanic (HISP) ancestries (**Supplementary Tables 1–3**)
Genes (232): KRTCAP3 MAP1A SDC1 UCN PIGV AGBL5 LPAR2 EIF2B4 DNAH10 ATG4C HDAC5 HAVCR1 APOC4 GATA4 PDIA3 PLTP PTPMT1 BABAM2 ANGPTL8 CSTPP1 CBLC KDM3A PCSK7 TUBGCP4 BCL3 PPM1G TOMM40 SUGP1 BLK PLA2G6 MYBPC3 TRIB1 SPG11 SFN SIDT2 MFAP1 ATRAID DHX38 CMIP IGF2R CILP2 GPAM MTF2 LIPC MRPL33 MYRF CSGALNACT1 TECTB TXNL4B ZNF335 CETP EMILIN1 ATP13A1 NR1H3 APOA5 CATSPER2 BUD13 TMEM175 C1QTNF4 DR1 MAPRE3 PMFBP1 NOP58 PCIF1 PPY TSSK6 CELF1 MPP2 PYY BCAM EPB41L3 NR0B2 RSPO3 TP53BP1 TAGLN FZD9 ACP2 REEP3 CGREF1 SPATA31H1 TM6SF2 DHODH FAM167A F2 APOE PREB KLF14 SNX17 ARHGAP1 DPYSL5 RIC8B APOA1 FUT2 GCKR FGF21 PAFAH1B2 HAPLN4 CKAP5 SOST MPV17 TMEM101 PGS1 NECTIN2 MLXIPL ZNF512 VEGFA CITED2 CYP7A1 ARFGAP2 GALNT2 SLC30A3 UBXN2B OST4 NFE2L3 GOLM2 CD300LG SDCBP MTMR9 JMJD1C DDB2 CCDC92 ANGPTL4 SUPT7L KBTBD4 IFT172 CFAP97D1 GPN2 KANK2 BCL7B ABO RFX4 CLPTM1 CTDSPL2 PTPRJ INTS10 KDF1 CYP26A1 LRP4 DUSP3 FRMD5 NDUFS3 PRR30 HP NUP160 DNAJC5G TRNP1 TMED5 PTCD3 NCAN ZPR1 PACSIN3 FDFT1 APOC1 HGFAC SLC22A1 CCDC121 IZUMO1 ARID1A IMMT ANGPTL3 ABCA1 MAPK10 PPIP5K1 FUT1 TIMD4 GPN1 LSM12 ZNF513 BAZ1B FEN1 SIK3 ZDHHC18 MPP3 MRPL35 CAD ABHD1 PTPN13 WDR76 SUMO1 TBL2 DOCK7 FADS2 LPL NAT2 AFF1 USP1 MADD AMBRA1 FNDC4 APOA4 NEIL2 GATAD2A MTCH2 NRBF2 TMEM214 ZNF408 LPA FNBP4 RASIP1 APOB EIF3J SLC5A6 RBKS PBX4 BMPR2 CTSB G6PC3 GTF3C2 MAU2 NSMAF FADS1 TRIM54 MAFF GMIP POLR1A DOCK6 STRC HARBI1 BNC2 REEP1 SLC22A3 MAMSTR KHK NAGS NRBP1 CHMP3 CCDC18 APOC3 ZNF664 ATG13 COBLL1 AGBL2
